Paper: PMC10866655
Gene lists read by software from the paper's tables and supplementary files (Rummagene). Names were converted to human gene symbols, whatever the organism studied; row order is not kept.

Column: jci-134-172116-s043.xlsx-Fig_5G-Unnamed_4
Genes (6): AXIN2 FZD1 FZD2 FZD7 FZD8 KRT8
